Source: Rummagene, which extracts columns of genes from supplementary tables. Genes are given as human symbols even where the study used another organism, and not in the table's order.

Genes (5): TRPV4, TRPM8, TRPV1, TRPV3, TRPV2
Column: molecules-25-00976.nxml--Unnamed_0
Caption: and for the others the efficacy is lower than 10%. Results are shown in **Table 2**  In vitro assays of moringin on TRPV and TRPM8 ion channelsTRPV1TRPV2TRPV3TRPV4TRPM8

Paper: PMC7070407
